Paper: PMC7835483
Gene lists read by software from the paper's tables and supplementary files (Rummagene). Names were converted to human gene symbols, whatever the organism studied; row order is not kept.

Column: fcell-08-603837.nxml--Target
Caption: LAT2 (SLC7A8) have been discovered, which facilitate the clinical application of system L transporters (**Table 1**)  Key enzymes/transporters and their drugs in cancer amino acid metabolismGLS1GLSPHGDHSHMT1/2MAT2ARNRTYMSDHFR, MTHFRDHFR, TYMS, MTHFRDHFRDHFR, TYMSArginine deprivationARGASNSGSSIDH1IDH2IDO1LAT1ASCT2, LAT1System Xc-
Genes (11): GLS, MAT2A, ASNS, DHFR, PHGDH, GSS, IDH1, TYMS, IDO1, IDH2, NR2E3
